Paper: PMC9250534
Source: Rummagene, which extracts columns of genes from supplementary tables. Genes are given as human symbols even where the study used another organism, and not in the table's order.

Column: 41467_2022_31428_MOESM4_ESM.xlsx-Figure_2-Figure_2_Acylation_of_amines_in_macrocyclic_scaffolds_and_library_generation
Genes (25): CLIC1 GPANK1 DIO3 ACKR2 C6 CD80 C2 BAG6 HMX1 F3 ARHGEF15 RLN2 MSH5 TWF1 MAB21L3 F5 F2 C5 C3 C7 C6orf47 F7 DIO2 ATP5PF C4A
